Paper: PMC7557803
Gene lists read by software from the paper's tables and supplementary files (Rummagene). Names were converted to human gene symbols, whatever the organism studied; row order is not kept.

Column: tropicalmed-05-00144.nxml--Cytokine_pg_mL
Caption: (40.05 pg/mL). In serum samples, concentrations of cytokines were significantly lower than in CSF (**Table 3**)  Anti-Viral Cytokine Levels in Patients with Toscana Virus Neuroinvasive InfectionSerumIL-5IL-13IL-2IL-6IL-9IL-10IFN-γTNF-αIL-17AIL-17FIL-4IL-21IL-22
Genes (10): IL10, IL13, IL17A, IL17F, IL2, IL22, IL4, IL5, IL6, IL9
